Source: Rummagene, which extracts columns of genes from supplementary tables. Genes are given as human symbols even where the study used another organism, and not in the table's order.

Genes (49): TARDBP RBM45 COPA MYO1D SPTBN1 ABCF1 LMNA TJP1 MSN UHRF1 MYEF2 ELOA PIP5K1A SSB DDX25 NGDN MYO5A MYH7 PGAM5 RPL19 CAVIN1 PURB ACTN4 TRIP12 SPTAN1 MRPS15 HNRNPH3 POT1 MSH2 PLCD3 PDCD11 RMI1 DEK HNRNPM DBN1 EIF4A1 SNRNP70 PURA CORO1A PRPF6 TERF1 MSI2 TP53 DAZAP1 TOP2A RPL4 COL5A3 NAT10 RALY
Column: Data_Sheet_1.docx-1-Protein
Caption: of GAPDH using the 2−ΔΔCt method. The sequence for each primer was listed in **Supplementary Table 1**  Click here for additional data file

Genes (45): CCDC59 RPL18 DDX18 TPM1 HNRNPAB TFAM RPL24 PUM3 DHX9 GPATCH4 GSN FLNA HP1BP3 UBTF MYO1E CAPZB CAPZA2 NOP56 HADHB NOL12 GNAI2 RPS5 HNRNPH1 PRPF8 ANXA1 RPS6 RPA3 AP2M1 RNASEH1 TIA1 MYL12A MYO1C RPL15 SNRPD3 PLEKHF2 CFL1 IQGAP1 MYL10 NPM1 H2AC21 EIF5B TMA16 EIF4A3 DDX21 WDR76
Column: Data_Sheet_1.docx-1-Protein_1
Caption: of GAPDH using the 2−ΔΔCt method. The sequence for each primer was listed in **Supplementary Table 1**  Click here for additional data file

Genes (46): RPL6 H2AC20 SGPL1 DHX36 MYH10 SURF6 TCOF1 HMGB1 H2AZ1 PSMD3 RBM39 GTPBP4 GAPDH HNRNPDL H1-10 DDX1 CAPZA1 NOP58 HNRNPD HNRNPA3 TAF15 TLN1 WDR12 MYL12B TOP1 TMOD3 HMGB2 TIAL1 TSLIG3A RBFOX2 LRRC59 H4C1 RPL10A RPS19 KRT2 RAB1A RRBP1 PARP1 LIMA1 ARF3 GAR1 HNRNPC CKAP4 H2AJ VIM RSL1D1
Column: Data_Sheet_1.docx-1-Protein_2
Caption: of GAPDH using the 2−ΔΔCt method. The sequence for each primer was listed in **Supplementary Table 1**  Click here for additional data file

Paper: PMC8718546
